Gene lists read by software from the paper's tables and supplementary files (Rummagene). Names were converted to human gene symbols, whatever the organism studied; row order is not kept.

Genes (429): ABL1 ABL2 ACVR2A ADAMTS20 ADGRA2 ADGRB3 ADGRL3 AFF1 AFF3 AKAP9 AKT1 AKT2 AKT3 ALK AMER1 APC AR ARAF ARID1A ARID2 ARNT ASXL1 ATF1 ATM ATR ATRX AURKA AURKB AURKC AXL B2M BAP1 BCL10 BCL11A BCL11B BCL2 BCL2L1 BCL2L2 BCL3 BCL6 BCL9 BCR BIRC2 BIRC3 BIRC5 BLM BLNK BMPR1A BRAF BRCA1 BRCA2 BRD3 BRIP1 BTK BUB1B CARD11 CBL CCND1 CCND2 CCNE1 CD79A CD79B CDC73 CDH1 CDH11 CDH2 CDH20 CDH5 CDK12 CDK4 CDK6 CDK8 CDKN1A CDKN2A CDKN2B CDKN2C CEBPA CHD1 CHEK1 CHEK2 CIC CILK1 CKS1B CMPK1 COL1A1 CRBN CREB1 CREBBP CRKL CRTC1 CSF1R CSMD3 CTNNA1 CTNNB1 CYLD CYP2C19 CYP2D6 DAXX DCC DDB2 DDIT3 DDR2 DEK DICER1 DNMT3A DPYD DST EGFR ELOC EML4 EP300 EP400 EPAS1 EPHA3 EPHA7 EPHB1 EPHB4 EPHB6 ERBB2 ERBB3 ERBB4 ERCC1 ERCC2 ERCC3 ERCC4 ERCC5 ERF ERG ESR1 ETS1 ETV1 ETV4 EXT1 EXT2 EZH2 FANCA FANCC FANCD2 FANCF FANCG FAS FBXW7 FGFR1 FGFR2 FGFR3 FGFR4 FH FLCN FLI1 FLT1 FLT3 FLT4 FN1 FOXA1 FOXL2 FOXO1 FOXO3 FOXP1 FOXP4 FZR1 G6PD GATA1 GATA2 GATA3 GDNF GNA11 GNAQ GNAS GRM8 GUCY1A2 HCAR1 HIF1A HLF HNF1A HOOK3 HRAS HSP90AA1 HSP90AB1 IDH1 IDH2 IGF1R IGF2 IGF2R IKBKB IKBKE IKZF1 IL2 IL21R IL6ST IL7R ING4 IRF4 IRS2 ITGA10 ITGA9 ITGB2 ITGB3 JAK1 JAK2 JAK3 JUN KAT6A KAT6B KDM5C KDM6A KDR KEAP1 KIT KLF6 KMT2A KMT2C KNL1 KRAS LAMP1 LCK LIFR LPP LRP1B LTF LTK MAF MAFB MAGEA1 MAGI1 MALT1 MAML2 MAP2K1 MAP2K2 MAP2K4 MAP2K7 MAP3K7 MAPK1 MAPK8 MARK1 MARK4 MBD1 MCL1 MDM2 MDM4 MED12 MEN1 MET MITF MLH1 MLLT10 MMP2 MN1 MPL MRE11 MSH2 MSH6 MTOR MTR MTRR MUC1 MUTYH MYB MYC MYCL MYCN MYD88 MYH11 MYH9 NBN NCOA1 NCOA2 NCOA4 NF1 NF2 NFE2L2 NFKB1 NFKB2 NIN NKX2-1 NKX3-1 NLRP1 NOTCH1 NOTCH2 NOTCH4 NPM1 NRAS NSD1 NSD2 NTRK1 NTRK3 NUMA1 NUP214 NUP98 PAK3 PALB2 PARP1 PAX3 PAX5 PAX7 PAX8 PBRM1 PBX1 PDE4DIP PDGFB PDGFRA PDGFRB PER1 PGAP3 PHOX2B PIK3C2B PIK3CA PIK3CB PIK3CD PIK3CG PIK3R1 PIK3R2 PIM1 PKHD1 PLAG1 PLCG1 PLEKHG5 PML PMS1 PMS2 POT1 POU5F1 PPARG PPP2R1A PRDM1 PRKAR1A PRKDC PSIP1 PTCH1 PTEN PTGS2 PTPN11 PTPN14 PTPRD PTPRT RAC1 RAD50 RAF1 RALGDS RARA RB1 RECQL4 REL RET RHOA RHOH RNASEL RNF2 RNF213 ROS1 RPS6KA2 RRM1 RUNX1 RUNX1T1 RXRA SAMD9 SBDS SDHA SDHB SDHC SDHD SEPTIN9 SETD2 SF3B1 SGK1 SH2D1A SMAD2 SMAD4 SMARCA4 SMARCB1 SMO SMUG1 SOCS1 SOX11 SOX2 SPOP SRC SSX1 STAG2 STK11 STK36 SUFU SYK SYNE1 TAF1 TAF1L TAL1 TBX22 TCF12 TCF3 TCF7L1 TCF7L2 TCL1A TET1 TET2 TFE3 TGFBR2 TGM7 THBS1 TIMP3 TLR4 TLX1 TNFAIP3 TNFRSF14 TNK2 TOP1 TP53 TPR TRIM24 TRIM33 TRIP11 TRRAP TSC1 TSC2 TSHR UBR5 UGT1A1 USP9X VHL WAS WRN WT1 XPA XPC XPO1 XRCC2 ZBTB16 ZMYM3 ZNF384 ZNF521
Column: NIHMS1739265-supplement-Supplemental_Tables.xlsx-S1-genelist-Supplementary_Table_S1_NGS_Panel_Details
Caption: Waltham, MA and a custom AmpliSeq panel (Thermo Fisher Scientific) targeting 91 cancer-related genes (**Table S1**)

Genes (36): ALK APC AR ATM B2M BRCA1 BRCA2 BRWD1 CDKN2A CHD1 ERCC2 FBXW7 FGFR4 FH FLCN GNA11 HRAS JAK1 JAK3 MTOR PBRM1 PIK3CA PTEN PTPN14 RAC1 RB1 SDHB SETD2 SMARCA4 SMARCB1 STAG2 TP53 TSC1 TSC2 ZBTB16 ZMYM3
Column: NIHMS1739265-supplement-Supplemental_Tables.xlsx-S4-focused-Unnamed_10; NIHMS1739265-supplement-Supplemental_Tables.xlsx-S4-focused-Unnamed_15
Caption: Waltham, MA and a custom AmpliSeq panel (Thermo Fisher Scientific) targeting 91 cancer-related genes (**Table S1**)

Genes (134): ADGRA2 ADGRB3 ADGRL3 AFF3 AKAP9 ALK APC AR ARID1A ARID2 ATM ATR ATRX AURKB AXL BCL11A BCL3 BLM CARD11 CDH11 CDH2 CDKN2A CIC CSMD3 CTNNB1 CYLD DCC DEK DNMT3A DPYD DST EP300 EP400 ERBB2 ERCC2 ERCC4 ERG ETV1 EZH2 FANCC FANCG FAS FGFR1 FH FLCN FLT1 FLT3 FLT4 FOXO3 FZR1 GATA2 GNAS HNF1A HSP90AA1 IDH1 IKBKB IL7R IRS2 ITGA10 JAK2 JAK3 KAT6B KDM5C KDM6A KDR KMT2A KMT2C KMT2D KNL1 LIFR LRP1B MAML2 MAP2K2 MARK1 MARK4 MEN1 MET MLLT10 MMP2 MN1 MTR MYB MYH11 NCOA2 NFKB2 NLRP1 NOTCH1 NOTCH2 NOTCH4 NSD1 NTRK1 NUMA1 NUP214 PARP1 PAX8 PBRM1 PBX1 PER1 PIK3C2B PIK3CA PIK3CG PKHD1 PLAG1 PRKDC PTCH1 PTPRD PTPRT RAD50 RAF1 RB1 RECQL4 RHOH ROS1 RPS6KA2 RRM1 RUNX1T1 SMARCA4 STK11 SUFU SYNE1 TAF1L TCF3 TET1 TET2 TFE3 THBS1 TLR4 TP53 TPR TRRAP TSC1 USP9X WRN ZNF521
Column: NIHMS1739265-supplement-Supplemental_Tables.xlsx-S5-CCP-Unnamed_10
Caption: Waltham, MA and a custom AmpliSeq panel (Thermo Fisher Scientific) targeting 91 cancer-related genes (**Table S1**)

Genes (133): ADGRA2 ADGRB3 ADGRL3 AFF3 AKAP9 ALK APC AR ARID1A ARID2 ATM ATR ATRX AURKB AXL BCL11A BCL3 BLM CARD11 CDH11 CDH2 CDKN2A CIC CSMD3 CTNNB1 CYLD DCC DEK DNMT3A DPYD DST EP300 EP400 ERBB2 ERCC2 ERCC4 ERG ETV1 EZH2 FANCC FANCG FAS FGFR1 FH FLCN FLT1 FLT3 FLT4 FOXO3 FZR1 GATA2 GNAS HNF1A HSP90AA1 IDH1 IKBKB IL7R IRS2 ITGA10 JAK2 JAK3 KAT6B KDM5C KDM6A KDR KMT2A KMT2C KMT2D KNL1 LIFR LRP1B MAML2 MAP2K2 MARK1 MARK4 MEN1 MET MLLT10 MMP2 MN1 MTR MYB MYH11 NCOA2 NFKB2 NLRP1 NOTCH1 NOTCH2 NOTCH4 NSD1 NTRK1 NUMA1 NUP214 PARP1 PAX8 PBRM1 PBX1 PER1 PIK3C2B PIK3CA PIK3CG PKHD1 PLAG1 PTCH1 PTPRD PTPRT RAD50 RAF1 RB1 RECQL4 RHOH ROS1 RPS6KA2 RRM1 RUNX1T1 SMARCA4 STK11 SUFU SYNE1 TAF1L TCF3 TET1 TET2 TFE3 THBS1 TLR4 TP53 TPR TRRAP TSC1 USP9X WRN ZNF521
Column: NIHMS1739265-supplement-Supplemental_Tables.xlsx-S5-CCP-Unnamed_15
Caption: Waltham, MA and a custom AmpliSeq panel (Thermo Fisher Scientific) targeting 91 cancer-related genes (**Table S1**)

Genes (178): ACAN ACTA1 ACTG2 ADAM22 ADARB2 ANO1 ANXA8L1 APCDD1L APOC2 AR ATP7B B4GALNT4 BAALC BEX1 BHLHE22 BIRC7 BOK C11orf96 C1orf122 C1orf94 CACNA1A CALCB CAMK2N1 CAVIN2 CBR3 CCL5 CCN1 CD207 CD74 CENPVL2 CEP112 CGRRF1 CHML CLDN22 CLDN4 CLEC18B CLEC18C CMTM5 CNMD CNN1 COBL COL11A1 COL2A1 COL9A2 COL9A3 CPSF1 CSPP1 CTAGE9 CXCL10 CXXC4 DNAH14 DPYS DPYSL5 ELAVL3 EPO ERBB4 ERICH6 FAM120AOS FCER1G FDCSP FOXI1 GABRP GAST GGTLC2 GNAT3 GREM1 H2AC16 H2AC20 H2BC13 HAS1 HBA2 HEPACAM2 HTATIP2 IGF2BP1 IGFBP4 IL22RA2 IRX3 ITGA7 JAG2 KALRN KCNH7 KCNJ3 KCTD21 KRT20 KRT35 KRT75 KRT86 LHX3 LIN28B LMOD1 M1AP MAGEA6 MAGEA9B MAGED4 MCRIP2 MECOM MEOX2 MMRN1 MOCS1 MSX1 MT4 MXRA8 MYH11 NAP1L5 NBEA NBPF4 NCAM1 NES NLRP14 NPBWR1 OR2A4 OR56A3 OVOL2 PAK5 PCDH8 PCP4 PDE11A PDE1C PEG10 PGGHG PIEZO2 PIP PIP5K1B PIPOX PLLP PMEL POTEE PPP1R17 PSMB9 PURA PWWP3B RBMX2 RBP4 RPL35A SCRG1 SETMAR SFRP4 SGPP1 SHISA2 SHROOM4 SLC17A6 SLITRK5 SLITRK6 SOX11 SOX14 SOX5 SSC5D ST6GALNAC5 ST8SIA2 SYT13 TAGLN TAS2R10 TAS2R8 TBR1 TBX20 TBXT TCEAL2 TENM3 TGFB2 TMBIM4 TMEM270 TMPRSS2 TMSB15A TPO TRAPPC11 TRPA1 UBLCP1 UNC5C UQCRHL USP17L5 VASN WFDC2 WFIKKN1 YPEL2 ZDHHC21 ZFHX4 ZFTRAF1 ZNF215
Column: NIHMS1739265-supplement-Supplemental_Tables.xlsx-S6-SCCIS_DEGs-Supplementary_Table_S6_Differentially_Expressed_Genes_MCC_associated_SCCIS_vs_RB1_mutated_non-MCC_associated_SCCIS
Caption: Waltham, MA and a custom AmpliSeq panel (Thermo Fisher Scientific) targeting 91 cancer-related genes (**Table S1**)

Paper: PMC8964828
